Paper: PMC13223599
Source: Rummagene, which extracts columns of genes from supplementary tables. Genes are given as human symbols even where the study used another organism, and not in the table's order.

Column: supplimentary_file_of_pgnea_bbaf647.xlsx-Fig_4_Overlapped_genes-Coronavirus_disease_-_COVID-19
Genes (176): ACE, ACE2, ADAM17, ADAR, AGTR1, C1QA, C1QB, C1R, C1S, C2, C3, C3AR1, C5, C5AR1, C7, C8A, C8B, C8G, C9, CASP1, CCL2, CFB, CFD, CGAS, CSF2, CSF3, CXCL10, CXCL8, EGFR, EIF2AK2, F13A1, F13B, F2, FCGR2A, FGA, FGB, FGG, FOS, HBEGF, IFIH1, IFNAR1, IFNAR2, IKBKB, IKBKE, IKBKG, IL12A, IL12B, IL1B, IL2, IL6, IL6R, IL6ST, IRAK1, IRAK4, IRF3, IRF9, ISG15, JAK1, JUN, MAP3K7, MAPK1, MAS1, MASP1, MASP2, MAVS, MMP1, MYD88, NFKB1, NFKBIA, NFKBIB, NLRP3, NRP1, PIK3CA, PIK3R1, PLCG1, PLCG2, PRKCA, PRKCB, PRKCG, RELA, RIGI, RPL10, RPL10A, RPL11, RPL12, RPL13, RPL13A, RPL14, RPL15, RPL17, RPL18, RPL18A, RPL19, RPL21, RPL22, RPL23, RPL23A, RPL24, RPL26, RPL27, RPL27A, RPL28, RPL29, RPL3, RPL30, RPL31, RPL32, RPL34, RPL35, RPL35A, RPL36, RPL37, RPL37A, RPL38, RPL39, RPL4, RPL41, RPL5, RPL6, RPL7, RPL7A, RPL8, RPL9, RPLP0, RPLP1, RPLP2, RPS10, RPS11, RPS12, RPS13, RPS14, RPS15, RPS15A, RPS16, RPS17, RPS18, RPS19, RPS2, RPS20, RPS21, RPS23, RPS24, RPS25, RPS26, RPS27, RPS27A, RPS28, RPS29, RPS3, RPS3A, RPS5, RPS6, RPS7, RPS8, RPS9, RPSA, SELP, STAT1, STAT2, STAT3, STING1, SYK, TAB2, TBK1, TLR2, TLR3, TLR4, TLR7, TLR8, TMPRSS2, TNF, TNFRSF1A, TRAF3, TRAF6, TYK2, VWF

Column: supplimentary_file_of_pgnea_bbaf647.xlsx-Fig_4_Overlapped_genes-Human_immunodeficiency_virus_1_infection
Genes (135): AP1B1, AP1G1, AP1S1, AP1S3, ATM, ATR, B2M, BAD, BAK1, BAX, BCL2, BCL2L1, BID, BST2, BTRC, CALR, CASP3, CASP8, CASP9, CCNB1, CCNB2, CCNB3, CCR5, CD247, CD3D, CD3E, CD3G, CD4, CDC25C, CDK1, CGAS, CHEK1, CRK, CUL1, CUL5, CXCR4, DCAF1, DDB1, ELOB, ELOC, FADD, FAS, FOS, GNA11, GNAQ, GNB1, GNB2, GNB3, GNB4, GNB5, GNG10, GNG11, GNG12, GNG13, GNG2, GNG3, GNG4, GNG5, GNG7, GNG8, GNGT1, GNGT2, HRAS, IKBKB, IKBKG, IRAK1, IRAK4, IRF3, ITPR1, ITPR2, ITPR3, JUN, KRAS, LIMK1, LIMK2, MAP2K1, MAP2K2, MAP2K3, MAP2K6, MAP2K7, MAP3K7, MAPK1, MTOR, MYD88, NFATC1, NFATC2, NFATC3, NFATC4, NFKB1, NFKBIA, NRAS, PAK1, PAK2, PAK3, PAK4, PAK5, PAK6, PDIA3, PIK3CA, PIK3R1, PLCG1, PLCG2, PRKCA, PRKCB, PRKCG, PTK2, PTK2B, PXN, RAC1, RAC2, RAC3, RAF1, RBX1, RELA, RIPK1, SAMHD1, SKP1, STING1, TAB1, TAB2, TAP1, TAP2, TAPBP, TBK1, TLR2, TLR4, TNF, TNFRSF1A, TNFRSF1B, TRADD, TRAF2, TRAF5, TRAF6, TRIM5, WEE1

Column: supplimentary_file_of_pgnea_bbaf647.xlsx-Fig_4_Overlapped_genes-Hepatitis_B
Genes (115): APAF1, ARAF, ATF2, ATF4, ATF6B, BAD, BAX, BCL2, BID, BIRC5, BRAF, CASP10, CASP12, CASP3, CASP8, CASP9, CDK2, CDKN1A, CREB1, CREB3, CREB5, CREBBP, CXCL8, DDB1, DDB2, DDX3X, E2F1, E2F2, E2F3, EGR2, EGR3, ELK1, EP300, FADD, FAS, FOS, GRB2, HRAS, HSPG2, IFIH1, IFNAR1, IKBKB, IKBKE, IKBKG, IL6, IRAK1, IRAK4, IRF3, IRF7, JAK1, JAK2, JAK3, JUN, KRAS, MAP2K1, MAP2K2, MAP2K3, MAP2K4, MAP2K6, MAP2K7, MAP3K1, MAP3K7, MAPK1, MAVS, MMP9, MYC, MYD88, NFATC1, NFATC2, NFATC3, NFATC4, NFKB1, NFKBIA, NRAS, PCNA, PIK3CA, PIK3R1, PRKCA, PRKCB, PRKCG, PTK2B, RAF1, RB1, RELA, RIGI, SLC10A1, SMAD3, SMAD4, SRC, STAT1, STAT2, STAT3, STAT4, STAT5A, STAT5B, STAT6, TAB1, TAB2, TBK1, TGFB1, TGFB2, TGFB3, TGFBR1, TGFBR2, TIRAP, TLR2, TLR3, TLR4, TNF, TP53, TRAF3, TRAF6, TYK2, VDAC3, YWHAB

Column: supplimentary_file_of_pgnea_bbaf647.xlsx-Fig_4_Overlapped_genes-Influenza_A
Genes (105): ACTB, ADAR, APAF1, BAK1, BAX, BID, CALCOCO2, CASP1, CASP3, CASP8, CASP9, CCL2, CCL5, CCND3, CDK4, CDK6, CIITA, CPSF4, CREBBP, CXCL10, CXCL8, DNAJB1, DNAJC3, EIF2AK2, EIF2S1, EP300, FADD, FAS, FDPS, HNRNPUL1, ICAM1, IFIH1, IFNAR1, IFNAR2, IFNG, IFNGR1, IFNGR2, IKBKB, IKBKE, IKBKG, IL12A, IL12B, IL18, IL1A, IL1B, IL33, IL6, IRAK4, IRF3, IRF7, IRF9, JAK1, JAK2, KPNA1, KPNA2, KPNA5, MAP2K1, MAP2K2, MAPK1, MAVS, MYD88, NFKB1, NFKBIA, NFKBIB, NLRP3, NLRX1, NUP98, NXT1, PABPN1, PIK3CA, PIK3R1, PLG, PML, PRKCA, PRKCB, PRSS1, PYCARD, RAB11A, RAB11B, RAE1, RAF1, RELA, RIGI, RNASEL, RSAD2, SOCS3, STAT1, STAT2, TBK1, TLR3, TLR4, TLR7, TMPRSS11D, TMPRSS2, TMPRSS4, TNF, TNFRSF10A, TNFRSF1A, TNFSF10, TRADD, TRAF3, TRIM25, TYK2, VDAC1, XPO1

Column: supplimentary_file_of_pgnea_bbaf647.xlsx-Fig_4_Overlapped_genes-Measles
Genes (94): ADAR, APAF1, BAD, BAK1, BAX, BBC3, BCL2, BCL2L1, BID, CASP3, CASP8, CASP9, CBLB, CCND1, CCND2, CCND3, CD28, CD3D, CD3E, CD3G, CD46, CDK2, CDK4, CDK6, CDKN1B, CSNK2B, EIF2AK1, EIF2AK2, EIF2AK3, EIF2AK4, EIF2S1, EIF3H, FADD, FAS, FCGR2B, FOS, GSK3B, IFIH1, IFNAR1, IFNAR2, IKBKB, IKBKE, IKBKG, IL12A, IL12B, IL1A, IL1B, IL2, IL2RA, IL2RB, IL2RG, IL6, IRAK1, IRAK4, IRF3, IRF7, IRF9, JAK1, JAK3, JUN, MAP3K7, MAVS, MSN, MYD88, NFKB1, NFKBIA, NFKBIB, PIK3CA, PIK3R1, RAB9A, RAB9B, RACK1, RCHY1, RELA, RIGI, SLAMF1, STAT1, STAT2, STAT3, STAT5A, STAT5B, TAB2, TBK1, TLR2, TLR4, TLR7, TLR9, TNFAIP3, TP53, TP73, TRADD, TRAF3, TRAF6, TYK2

Column: supplimentary_file_of_pgnea_bbaf647.xlsx-Fig_4_Overlapped_genes-Kaposi_sarcoma-associated_herpesvirus_infection
Genes (129): ANGPT2, ATG14, ATG3, BAK1, BAX, BID, C3, CASP3, CASP8, CASP9, CCND1, CCR1, CCR3, CCR4, CCR5, CCR8, CD86, CDK4, CDK6, CDKN1A, CLEC2B, CREB1, CREBBP, CSF2, CTNNB1, CXCL1, CXCL8, E2F1, E2F2, E2F3, EIF2AK2, EP300, FADD, FAS, FGF2, FOS, GNB1, GNB2, GNB3, GNB4, GNB5, GNG10, GNG11, GNG12, GNG13, GNG2, GNG3, GNG4, GNG5, GNG7, GNG8, GNGT1, GNGT2, GSK3B, HCK, HIF1A, HRAS, ICAM1, IFNAR1, IFNAR2, IFNGR1, IKBKB, IKBKE, IKBKG, IL6, IL6ST, IRF3, IRF7, IRF9, ITPR1, ITPR2, ITPR3, JAK1, JAK2, JUN, KRAS, LEF1, LYN, MAP2K1, MAP2K2, MAP2K4, MAP2K6, MAP2K7, MAPK1, MAPKAPK2, MTOR, MYC, NFATC1, NFATC2, NFATC3, NFATC4, NFKB1, NFKBIA, NRAS, PDGFB, PIK3C3, PIK3CA, PIK3CG, PIK3R1, PIK3R5, PLCG1, PLCG2, PREX1, PTGS2, RAC1, RAF1, RB1, RCAN1, RELA, RPS27A, SRC, STAT1, STAT2, STAT3, SYK, TBK1, TCF7, TCF7L1, TCF7L2, TLR3, TNFRSF1A, TP53, TRADD, TRAF2, TRAF3, TYK2, UBB, UBC, VEGFA
